Paper: PMC6543800
Gene lists read by software from the paper's tables and supplementary files (Rummagene). Names were converted to human gene symbols, whatever the organism studied; row order is not kept.

Column: humanfactors_v6i2e8885.nxml--ID
Caption: 1 medical student, 1 social worker, 9 patients, and 4 patients’ family members (see **Table 1**)  Demographic details of participantsC1C2C3C4C5C6C7C8C9C10P1P2P3P4P5P6P7P8P9F1F2F3F4
Genes (12): C4A, C7, SLC10A7, SLC10A4, C3, F3, C5, C12orf57, C9, F2, C2, C6
